Paper: PMC8749991
Source: Rummagene, which extracts columns of genes from supplementary tables. Genes are given as human symbols even where the study used another organism, and not in the table's order.

Column: cells-11-00138.nxml--Gene_Symbol
Caption: in DNA damage response, cell differentiation and inflammatory immune response proteins is provided in **Table 1**  Partial list of the differentially regulated phosphoproteins upon IL-33 stimulationPhosphosite ModificationNOC2LNCOA2USP16NUCKS1NCOR2TP53BP1SMARCA2MTDHTHRAP3YAP1EIF4G1BCLAF1ACTL6A
Genes (13): USP16 NOC2L EIF4G1 SMARCA2 ACTL6A NCOA2 BCLAF1 NCOR2 THRAP3 MTDH NUCKS1 TP53BP1 YAP1
